Source: Rummagene, which extracts columns of genes from supplementary tables. Genes are given as human symbols even where the study used another organism, and not in the table's order.

Genes (10): TBX21, IRF4, BACH2, GATA3, FOXP3, BCL6, AHR, PRDM1, BATF, SATB1
Column: v1.xml-Table_1-Transcriptionfactor

Paper: PMC10893967
